Paper: PMC9733393
Source: Rummagene, which extracts columns of genes from supplementary tables. Genes are given as human symbols even where the study used another organism, and not in the table's order.

Column: 12915_2022_1483_MOESM25_ESM.docx-0-ACTB
Caption: R&D Systems, USA were used for measurement of cell markers, listed in Additional file **25**  Additional file 25
Genes (42): ADCY1, ADCY3, AHNAK, APOD, CAV1, CD55, COL1A1, COL1A2, COL4A1, COL4A2, COL4A3, COL4A4, COL4A5, COL4A6, CXCL14, DPP4, ESR1, FBLN2, FBN1, FOXO1, GPX1, GPX4, IGF1, IGF1R, IGFBP1, IGFBP4, IGFBP5, IL1B, IMPA2, LAMC1, LCP1, LIF, LUM, MAOA, MMP2, MMP9, P4HA3, P4HB, PGR, PRL, PRLR, VPS13D
